Paper: PMC11756161
Gene lists read by software from the paper's tables and supplementary files (Rummagene). Names were converted to human gene symbols, whatever the organism studied; row order is not kept.

Column: 12933_2025_2588_MOESM2_ESM.xlsx-Sheet1-gene_exposure
Genes (328): ABCB10, ABO, ACOXL, ACSL1, ACVR2A, ADAM32, ADAMTS9, ADCY1, ADCY5, ADRA2A, AFAP1L2, AHCY, ALPK2, ANAPC1, ANAPC4, ANAPC5, ANK1, ANKDD1B, ANKH, ANKRD11, ANO4, AOC1, AP2A2, AP3B1, AP4E1, APCDD1L, APOC1, ARAP1, ARAP2, ARHGAP22, ARID1A, ARPP21, ARSG, ATP5F1E, ATXN7, AUTS2, AZGP1, BACE2, BAIAP3, BCDIN3D, BCL11A, BCL2, BCL2L11, BEND3, C22orf42, CARMIL3, CCDC9B, CCND2, CD81, CDC123, CDKAL1, CENPW, CHD1L, CITED2, CLDN11, CLDN18, CLEC14A, CMIP, COBLL1, COL21A1, CPNE4, CRH, CRTC1, CSGALNACT1, CTNNA3, CTRB2, CYB5R3, CYTIP, DCAF12, DGKB, DLK1, DPF3, DPYD, DPYS, DYRK4, EBF3, EFNA5, ELAVL2, EML2, ENTPD2, EPB41L2, EPHA4, ETS1, FAF1, FAM131C, FAM185A, FAM241B, FANCL, FAT3, FBRSL1, FBXL13, FGF6, FIGN, FNDC3B, FOXN3, FSTL5, FTO, G3BP2, GALNT16, GCK, GLIS2, GLIS3, GNPDA2, GPC5, GPC6, GPSM1, GRB10, GRIA1, GRIA4, GTF2I, HAAO, HDAC4, HECW1, HERC1, HHEX, HIVEP2, HKDC1, HMGA2, HMHB1, HMOX1, HNF1A, HNF1B, HNF4A, HRH4, HSF1, IGF1R, IGF2BP1, IGF2BP2, IL17REL, IL20RA, INHBB, INPP4B, INSR, IRF8, IRS1, ISL1, ITGA1, JADE2, JAZF1, JMY, KALRN, KCNJ11, KCNK5, KCNQ1, KCNU1, KCTD8, KDM5B, KIAA0586, KIF15, KL, KLF14, KLHL42, KPNA2, KSR2, LIG4, LINGO1, LINGO2, LOXL1, LRFN2, MACF1, MAD1L1, MAP2K5, MAP2K7, MAP3K3, MAP4, MAP6, MAPK8IP1, MBOAT1, MC4R, MCTP1, MED15, METTL4, MKRN2OS, MRAS, MRPL21, MSRA, MSX1, MTNR1B, MTUS1, MYC, MYO5C, MYOF, NACC2, NBPF11, NBPF15, NDST3, NDST4, NDUFAF6, NEDD1, NFIA, NKX6-1, NPIPA1, NRXN3, NUFIP1, NUFIP2, NUGGC, NUP160, NUS1, OASL, OPRL1, OPTC, OR6C68, OSR1, OTULIN, P2RY1, PAM, PAOX, PAPOLG, PAPPA, PARD3B, PBX1, PCGF3, PDIA6, PDZRN4, PEX2, PHF13, PKIG, PLEKHH2, PLPPR1, POU3F3, PPARG, PPIE, PPP1R9B, PRKAG3, PRKCB, PRKN, PRL, PROX1, PSAT1, PSORS1C1, PTGFRN, PTPRN2, RAB19, RARB, RASD1, RBM26, RBPJ, RCVRN, REG4, RELN, RGS17, RILPL2, RIT2, RNF6, RREB1, SBNO2, SCRT1, SDCCAG8, SERTAD3, SETBP1, SETD2, SH2B2, SH3BGRL3, SKIC8, SLC22A3, SLC24A3, SLC2A2, SLC30A8, SLC35F3, SLC43A3, SLC9B1, SLCO1B1, SMCO4, SNX10, SNX11, SNX17, SOX6, SPRY2, SSPN, ST6GAL1, STXBP6, SUGP1, SYCE1L, TBC1D2, TBL2, TBX18, TCF4, TCF7L2, TENT5C, TH, THADA, THEMIS, THRB, TLE1, TLE4, TLR4, TMEM106B, TMEM154, TMEM18, TMEM209, TMTC2, TNFSF12, TOX2, TOX3, TPCN2, TSPAN14, TSPAN8, TTC21B, TUBGCP5, UBE2E2, UBE2Q2, UBE3C, UBE4B, UNC45A, UNC5C, UQCR10, USP36, VEGFA, VGLL3, VPS13C, VPS8, WFS1, WHRN, WNK1, WT1, WWTR1, XPNPEP1, YWHAG, ZBED3, ZBTB20, ZC3H11B, ZDHHC16, ZFAT, ZMIZ1, ZNF236, ZNF37A, ZNF608, ZZEF1
